Paper: PMC7263612
Gene lists read by software from the paper's tables and supplementary files (Rummagene). Names were converted to human gene symbols, whatever the organism studied; row order is not kept.

Column: pone.0233841.s002.csv--ensembl_gene_id
Caption: LOS, with 1,317 differentially expressed genes (995 up-regulated and 322 down-regulated; Fig 2 and **S2 Table**)  Differentially expressed gene list between confirmed LOS and no LOS groups.(CSV)  Click here for additional data file
Genes (1215): ABCG1, ABHD13, ABI1, ABTB3, ACAP3, ACAT2, ACER3, ACP2, ACP3, ACSL1, ACSL3, ACSL4, ACSS2, ACTB, ACTR2, ACTR3, ACVR1B, ACVR2B, ADAM10, ADAM17, ADAM23, ADAM28, ADAM9, ADD3, ADGRE1, ADGRG3, ADM, AGA, AGFG1, AIG1, AIM2, AK1, ALAS1, ALCAM, ALDH1A2, ALG6, ALKBH7, ALOX5AP, ALPK1, ALPL, ALS2CL, AMT, ANKRD13A, ANKRD22, ANKRD34B, ANKRD55, ANKS1A, ANKS3, ANP32A, ANXA5, AP1G1, AP3B2, AP3M2, AP3S1, AP5M1, APH1B, APOL1, APOL6, AQP9, AR, ARAP2, ARFIP1, ARHGAP10, ARHGAP11A, ARHGAP29, ARL11, ARL5B, ARL6IP5, ARL6IP6, ARL8A, ARL8B, ARLN, ARPC5, ARSB, ASAH1, ASPH, ASPHD2, ASPM, ATAD2, ATF3, ATG3, ATL3, ATP11B, ATP11C, ATP13A3, ATP6V1A, ATP6V1C1, ATP6V1H, ATP9A, ATXN7L3, AUTS2, AZI2, AZIN1, B3GNT2, B3GNT5, B4GALT4, B4GALT5, BAIAP2, BAIAP3, BATF, BATF2, BAZ1A, BCAT1, BCL10, BCL2, BCL2A1, BCS1L, BEX2, BID, BLM, BMX, BNIP1, BNIP2, BRCA2, BRICD5, BROX, BST1, BTBD10, C19orf38, C1GALT1C1, C1QA, C1QB, C1QC, C1RL, C1orf116, C1orf162, C21orf91, C3, C3AR1, C5orf15, C9orf72, CA5B, CAB39, CACHD1, CACNA1E, CACNA1H, CAMP, CAP1, CAPG, CAPS, CAPZA1, CAPZA2, CARD16, CARD6, CARS1, CASK, CASP7, CBFB, CBS, CBX7, CCDC126, CCDC149, CCDC47, CCDC71L, CCDC85C, CCNA2, CCND3, CCNE2, CCPG1, CCR1, CCR9, CCRL2, CCZ1, CD163, CD164, CD177, CD1C, CD24, CD274, CD300C, CD300LB, CD300LD, CD300LF, CD44, CD53, CD55, CD58, CD63, CD82, CDADC1, CDC123, CDC25A, CDC42, CDC42EP3, CDC50A, CDC73, CDIP1, CDK1, CDPF1, CDR2, CDYL2, CEACAM1, CEBPB, CELSR2, CENPF, CEP162, CEP55, CERT1, CFAP45, CFD, CFL1, CGAS, CHCHD7, CHMP2B, CHUK, CKAP4, CLEC10A, CLEC12A, CLEC12B, CLEC4A, CLEC4D, CLEC4E, CLIC4, CLMB, CLTC, CMTM6, CNEP1R1, CNIH4, CNOT12, COA1, COL6A2, COMMD8, COP1, COPB1, COPB2, COQ10B, COQ8A, CORO6, CPD, CPED1, CPT2, CR1, CRISP3, CRYBG1, CSF1, CSF2RB, CSGALNACT2, CTNNB1, CTSC, CTSF, CX3CR1, CXCL8, CXXC5, CYB5R4, CYBB, CYBC1, CYP1B1, CYP2S1, CYRIB, CYSLTR1, DAAM2, DACT1, DARS2, DBN1, DCP2, DCPH1, DCUN1D3, DDIAS, DDX60, DDX60L, DEAF1, DEK, DENND1B, DHCR24, DHCR7, DHRS9, DHTKD1, DIAPH2, DIPK2A, DLD, DLGAP5, DNAJB11, DNAJB14, DNAJC13, DNAJC3, DNAJC5, DOCK4, DPEP2, DPEP3, DPH7, DPY19L3, DPYD, DR1, DRAM1, DRC12, DSE, DTNBP1, DTWD2, DTX3L, DUSP18, DUSP3, DYNLT1, DYNLT3, E2F3, ECE1, ECT2, EDEM2, EEF2, EEF2K, EFHD2, EFNB1, EGLN1, EHD1, EIF4E3, EIF4G3, ELMO2, ELP2, EMC2, EMC7, EMILIN2, ENG, ENGASE, ENPP4, ENTPD2, ENTPD7, EPAS1, EPHA4, EPHX1, EPM2AIP1, EPS15, EPSTI1, ERCC1, ERGIC2, ERH, ERI1, ERI3, ERLIN1, ERLIN2, ERO1A, ERP44, ETS1, ETS2, ETV6, ETV7, EXD3, EXOC5, EXOC6, EXOC6B, EXT1, FAAH, FADS1, FAM114A2, FAM13A, FAM177A1, FAM20A, FAM234A, FAM241A, FAM89A, FAM8A1, FANCA, FAR1, FAS, FBF1, FBLN2, FBXL5, FBXO32, FBXO38, FBXO6, FCER1G, FEM1C, FFAR2, FFAR3, FGD4, FGFRL1, FGR, FIG4, FKBP15, FKBP1A, FKBP5, FLVCR2, FNDC3A, FNDC3B, FOXJ1, FOXN2, FPGT, FPR1, FPR2, FSD1L, FUT7, FUZ, FYN, GABPB1, GADD45B, GADD45GIP1, GALC, GALNT1, GALNT14, GALNT2, GALNT3, GALT, GAPT, GBP1, GBP2, GBP3, GBP4, GBP5, GCA, GCH1, GCNT1, GDAP1, GGT5, GIPC3, GK, GLIPR2, GLRX, GLTP, GMFB, GNA13, GNA15, GNAI3, GNAQ, GNB1, GNG2, GNG5, GNS, GOLM2, GOLPH3, GOLT1B, GOSR2, GPAT3, GPD2, GPR137B, GPR160, GPR183, GPR27, GPR65, GPR84, GPRIN1, GPSM2, GRAMD1A, GRB10, GRB2, GSAP, GSDMD, GSK3B, GSTM2, GTF2A1, GTF2F2, GTSE1, GYG1, H2AC6, H2BC12, HAGHL, HAPSTR1, HCK, HDHD5, HGF, HHEX, HIF1A, HINT3, HK3, HMGCS1, HMMR, HNRNPLL, HP, HPF1, HPGD, HPRT1, HROB, HS2ST1, HSBP1, HSD3B7, HSDL1, HSP90B1, HSPA5, ICAM1, IDH1, IDI1, IDNK, IER3IP1, IER5, IFI27, IFI35, IFIH1, IFIT2, IFIT3, IFIT5, IFITM1, IFITM3, IFNGR1, IFT140, IFT22, IGF2, IGF2BP3, IGFBP7, IGSF6, IL10, IL10RB, IL15RA, IL18R1, IL18RAP, IL1B, IL1R1, IL1R2, IL1RN, IL27, IL7R, IMPA1, INF2, INSIG1, INTS6, IPO11, IPO8, IQCE, IRAK2, IRAK3, IRAK4, IRF7, ISG15, ITGA7, ITGAM, ITGB2, ITPKC, IVNS1ABP, JAK2, JAK3, JKAMP, JMJD8, KBTBD7, KCNE1, KCNJ2, KCNMB4, KDM1B, KIAA1958, KIF11, KIF14, KIF1B, KIF23, KIF3B, KIN, KIZ, KLHDC4, KLHL2, KLHL22, KLHL8, KMT5C, KNL1, KRAS, KREMEN1, LACC1, LACTB, LAMP1, LAMP2, LAMTOR3, LAPTM4A, LARP4B, LBH, LBR, LCP1, LDHA, LDLR, LGALS1, LGALS8, LHFPL2, LIG4, LIMK2, LIN7A, LIPN, LITAF, LMNB1, LMO2, LMO4, LNPK, LONRF1, LPAR1, LPCAT2, LPGAT1, LRIF1, LRP5, LRRC75A, LRRFIP2, LRRK2, LSM12, LTB4R, LY6E, LY96, LYN, LYPLA1, LYRM1, MAD2L2, MADCAM1, MAFB, MAFF, MAP2K6, MAP2K7, MAP3K10, MAP3K8, MAP4, MAPK14, MAPK1IP1L, MAPRE1, MARCO, MBD2, MCEMP1, MCF2L, MCM10, MCMBP, MCTP1, MCTP2, ME2, MECR, MED4, MEGF6, MERTK, METAP1D, METRN, METRNL, METTL8, MFAP1, MFAP3, MFNG, MFSD11, MICU1, MIER1, MIF4GD, MKI67, MKNK1, MLKL, MLX, MMADHC, MME, MOB1A, MON1B, MR1, MRI1, MRNIP, MROH6, MRPS25, MS4A4A, MSH3, MT1F, MT1X, MT2A, MTDH, MTF1, MTHFD2, MTHFS, MTMR6, MTRF1L, MTSS2, MUC1, MUC20, MX1, MYC, MYCBPAP, MYD88, MYL12A, MYOF, MZT1, N4BP1, NAB2, NABP1, NAMPT, NAT1, NBN, NCAPH, NCKAP1L, NCKAP5L, NCOA7, NDRG2, NDUFC2, NECAB1, NECAP1, NEDD4, NELL2, NEO1, NFE2L2, NFIL3, NFKBIA, NFKBIZ, NHLRC4, NIPA2, NKD1, NKG7, NLRC4, NMI, NMNAT2, NMRK1, NPAS2, NPTN, NRP2, NSL1, NSUN7, NT5C3A, NTSR1, NUDT14, NUF2, NUP210, NUP58, OAS1, OAS3, OCEL1, OLAH, OLFM4, OMA1, OSBPL5, OSTF1, OSTM1, OTUD1, OXNAD1, P2RY13, P2RY14, P4HA1, P4HTM, PABPC1, PADI2, PAFAH1B1, PAFAH1B2, PAG1, PALD1, PAM, PAPSS1, PARP14, PARP4, PARP9, PASK, PATL1, PBX4, PBXIP1, PC, PCED1A, PCMTD2, PCNX2, PCYT1A, PDE1B, PDE6G, PDE7B, PDGFC, PDIA6, PDK3, PDLIM5, PDSS1, PELO, PEX2, PFKFB2, PGAM1, PGAP3, PGD, PGGT1B, PGM2, PHACTR2, PHTF1, PI3, PIGC, PIGK, PIGZ, PIK3AP1, PIK3CB, PIK3IP1, PIM3, PJA2, PLAC8, PLAGL2, PLEK, PLEKHF2, PLEKHO2, PLIN2, PLIN3, PLSCR1, PLXNC1, PNPLA1, PNPLA6, POLD3, POLR3E, POLRMT, POMP, PPARG, PPFIA4, PPM1M, PPM1N, PPP1R12A, PPP1R13L, PPP1R3B, PPP1R3D, PPP1R3E, PPP2R3B, PRCP, PRDM5, PRDM8, PRDX3, PRKAR1A, PRKAR2A, PRR11, PRR13, PRXL2B, PSEN1, PSMA1, PSMC6, PSMD12, PSTPIP2, PTBP2, PTBP3, PTCH1, PTEN, PTGES2, PTOV1, PTP4A1, PTPN1, PTPN12, PVALB, PYROXD1, QNG1, QSOX1, QTMAN, RAB10, RAB11A, RAB11FIP2, RAB11FIP3, RAB14, RAB18, RAB1A, RAB20, RAB21, RAB25, RAB27A, RAB29, RAB2A, RAB31, RAB5IF, RAB7A, RAB8B, RABGAP1L, RALB, RAP1B, RAP2C, RBBP8, RBMS1, RBPJ, RCHY1, RETN, RGL4, RGS3, RGS6, RHBDF2, RHOA, RHOB, RHOQ, RHOU, RHPN1, RIGI, RILPL2, RIMKLB, RIPK2, RMI1, RNASE6, RNASEL, RNF13, RNF138, RNF141, RNF144B, RNF149, RNF19B, RNF2, RNFT1, RO60, RPS4X, RPS6KC1, RRAGC, RRAGD, RRM2, RSAD1, RTN1, RTN4, RTN4R, RTN4RL1, RTP4, RUNX1, RUSF1, S100A12, S100A8, S100A9, S100B, SAMD9L, SAMSN1, SAMTOR, SAT1, SCAMP1, SCARF1, SCFD1, SCPEP1, SDCBP, SDF2L1, SDHAF3, SDHC, SDHD, SEC22B, SEC23A, SEC23B, SEC24A, SEC24D, SEL1L, SELENOF, SELENOT, SEMA4A, SEMA6B, SEMA6C, SEPHS2, SEPTIN4, SERPINB1, SERPINB2, SERPINF1, SERPINF2, SERPING1, SESN2, SETD1A, SFT2D1, SFT2D2, SGMS2, SGTB, SH3BP5, SH3GLB1, SH3PXD2B, SHCBP1, SHISAL2A, SIDT1, SIGLEC10, SIGLEC14, SIGLEC9, SIRPA, SKAP2, SKIL, SLAMF8, SLC11A2, SLC15A2, SLC16A10, SLC16A3, SLC25A12, SLC25A24, SLC25A29, SLC25A40, SLC26A8, SLC27A1, SLC27A5, SLC28A3, SLC29A3, SLC2A3, SLC2A9, SLC30A1, SLC30A7, SLC35A5, SLC35B3, SLC35F5, SLC35F6, SLC36A4, SLC38A2, SLC39A8, SLC46A2, SLC4A1AP, SLC51A, SLC71A1, SLC71A2, SLC9A8, SLCO4A1, SLCO4C1, SLK, SMAD1, SMARCD3, SMIM1, SMIM15, SMNDC1, SMPDL3A, SNAP23, SNED1, SNTB2, SNX10, SNX13, SNX18, SNX20, SNX25, SNX33, SNX6, SOAT2, SOCS1, SOCS3, SORBS3, SORT1, SOX4, SP100, SPACA9, SPART, SPATS2L, SPCS3, SPEF2, SPEG, SPMIP4, SPOCK2, SPPL2A, SPRED2, SPTLC1, SPTLC2, SQLE, SQOR, SRBD1, SRD5A3, SREBF2, SRGAP3, SRGN, SRP54, SRP9, SRPK1, ST6GALNAC3, STAM2, STARD3NL, STARD4, STAT1, STAU2, STEAP4, STK3, STN1, STX12, STX3, STXBP2, STXBP3, SUPV3L1, SYT11, TAF12, TAF13, TARBP1, TBC1D17, TBC1D23, TBC1D30, TBC1D8, TBK1, TBKBP1, TBXAS1, TCF7L2, TCN2, TDRD7, TDRD9, TENT2, TES, TF, TFEC, TFG, TGFBR1, TGM3, THAP2, THBS1, TIFA, TIGAR, TIGD3, TIPARP, TIPE3, TIPRL, TLR1, TLR2, TLR5, TLR8, TM2D1, TM6SF1, TM9SF2, TMBIM4, TMCO1, TMED2, TMED5, TMED7, TMED8, TMEM126B, TMEM158, TMEM161A, TMEM165, TMEM167A, TMEM223, TMEM260, TMEM33, TMEM38B, TMEM42, TMEM60, TMEM63A, TMEM70, TMEM87A, TMEM8B, TMIE, TMOD3, TMX1, TNFAIP3, TNFAIP6, TNFRSF12A, TNFSF10, TNFSF8, TNPO3, TOMM40L, TOP1MT, TOR1A, TOR1AIP1, TOR1AIP2, TOR1B, TOR4A, TP53I13, TPCN1, TPK1, TPM2, TPM3, TPMT, TPPP, TRAFD1, TRAPPC6A, TRIB1, TRIM22, TRIM5, TRIM65, TRIM69, TRIQK, TRMT1L, TRMT44, TSHZ3, TSNARE1, TSNAX, TSPAN14, TSPAN32, TSPAN5, TTC3, TTLL1, TUBGCP6, TULP3, TWF1, UBA3, UBA6, UBAP1L, UBE2A, UBE2D1, UBE2E1, UBE2J1, UBE2W, UBIAD1, UBL3, UBLCP1, UBQLN2, UBXN2B, UEVLD, UGP2, ULK3, UMAD1, UPB1, UPF3A, UPP1, USB1, USP1, USP20, VAMP3, VAPA, VASP, VCPIP1, VDR, VIPR1, VNN1, VOPP1, VPS26C, VPS4B, VPS9D1, VRK2, WARS1, WDFY1, WDFY3, WDR41, WDR47, WDR81, WDR86, WDR91, WSB1, WSB2, XAF1, XBP1, XIAP, XRCC4, XRN1, YBX1, YIPF1, YTHDF3, YWHAG, YWHAH, YWHAZ, ZBP1, ZBTB7B, ZC3H12A, ZC3H3, ZCCHC10, ZDHHC1, ZDHHC11B, ZDHHC19, ZDHHC8, ZEB2, ZFAND6, ZMPSTE24, ZNF121, ZNF135, ZNF202, ZNF230, ZNF239, ZNF267, ZNF281, ZNF30, ZNF319, ZNF32, ZNF358, ZNF395, ZNF438, ZNF462, ZNF527, ZNF544, ZNF554, ZNF599, ZNF607, ZNF654, ZNF692, ZNF77, ZNF778, ZNF783, ZNF786, ZNF793, ZNF844, ZNF875, ZSCAN18, ZUP1, ZYG11B

Column: pone.0233841.s002.csv--hgnc_symbol
Genes (1215): ABCG1, ABHD13, ABI1, ABTB3, ACAP3, ACAT2, ACER3, ACP2, ACP3, ACSL1, ACSL3, ACSL4, ACSS2, ACTB, ACTR2, ACTR3, ACVR1B, ACVR2B, ADAM10, ADAM17, ADAM23, ADAM28, ADAM9, ADD3, ADGRE1, ADGRG3, ADM, AGA, AGFG1, AIG1, AIM2, AK1, ALAS1, ALCAM, ALDH1A2, ALG6, ALKBH7, ALOX5AP, ALPK1, ALPL, ALS2CL, AMT, ANKRD13A, ANKRD22, ANKRD34B, ANKRD55, ANKS1A, ANKS3, ANP32A, ANXA5, AP1G1, AP3B2, AP3M2, AP3S1, AP5M1, APH1B, APOL1, APOL6, AQP9, AR, ARAP2, ARFIP1, ARHGAP10, ARHGAP11A, ARHGAP29, ARL11, ARL5B, ARL6IP5, ARL6IP6, ARL8A, ARL8B, ARLN, ARPC5, ARSB, ASAH1, ASPH, ASPHD2, ASPM, ATAD2, ATF3, ATG3, ATL3, ATP11B, ATP11C, ATP13A3, ATP6V1A, ATP6V1C1, ATP6V1H, ATP9A, ATXN7L3, AUTS2, AZI2, AZIN1, B3GNT2, B3GNT5, B4GALT4, B4GALT5, BAIAP2, BAIAP3, BATF, BATF2, BAZ1A, BCAT1, BCL10, BCL2, BCL2A1, BCS1L, BEX2, BID, BLM, BMX, BNIP1, BNIP2, BRCA2, BRICD5, BROX, BST1, BTBD10, C19orf38, C1GALT1C1, C1QA, C1QB, C1QC, C1RL, C1orf116, C1orf162, C21orf91, C3, C3AR1, C5orf15, C9orf72, CA5B, CAB39, CACHD1, CACNA1E, CACNA1H, CAMP, CAP1, CAPG, CAPS, CAPZA1, CAPZA2, CARD16, CARD6, CARS1, CASK, CASP7, CBFB, CBS, CBX7, CCDC126, CCDC149, CCDC47, CCDC71L, CCDC85C, CCNA2, CCND3, CCNE2, CCPG1, CCR1, CCR9, CCRL2, CCZ1, CD163, CD164, CD177, CD1C, CD24, CD274, CD300C, CD300LB, CD300LD, CD300LF, CD44, CD53, CD55, CD58, CD63, CD82, CDADC1, CDC123, CDC25A, CDC42, CDC42EP3, CDC50A, CDC73, CDIP1, CDK1, CDPF1, CDR2, CDYL2, CEACAM1, CEBPB, CELSR2, CENPF, CEP162, CEP55, CERT1, CFAP45, CFD, CFL1, CGAS, CHCHD7, CHMP2B, CHUK, CKAP4, CLEC10A, CLEC12A, CLEC12B, CLEC4A, CLEC4D, CLEC4E, CLIC4, CLMB, CLTC, CMTM6, CNEP1R1, CNIH4, CNOT12, COA1, COL6A2, COMMD8, COP1, COPB1, COPB2, COQ10B, COQ8A, CORO6, CPD, CPED1, CPT2, CR1, CRISP3, CRYBG1, CSF1, CSF2RB, CSGALNACT2, CTNNB1, CTSC, CTSF, CX3CR1, CXCL8, CXXC5, CYB5R4, CYBB, CYBC1, CYP1B1, CYP2S1, CYRIB, CYSLTR1, DAAM2, DACT1, DARS2, DBN1, DCP2, DCPH1, DCUN1D3, DDIAS, DDX60, DDX60L, DEAF1, DEK, DENND1B, DHCR24, DHCR7, DHRS9, DHTKD1, DIAPH2, DIPK2A, DLD, DLGAP5, DNAJB11, DNAJB14, DNAJC13, DNAJC3, DNAJC5, DOCK4, DPEP2, DPEP3, DPH7, DPY19L3, DPYD, DR1, DRAM1, DRC12, DSE, DTNBP1, DTWD2, DTX3L, DUSP18, DUSP3, DYNLT1, DYNLT3, E2F3, ECE1, ECT2, EDEM2, EEF2, EEF2K, EFHD2, EFNB1, EGLN1, EHD1, EIF4E3, EIF4G3, ELMO2, ELP2, EMC2, EMC7, EMILIN2, ENG, ENGASE, ENPP4, ENTPD2, ENTPD7, EPAS1, EPHA4, EPHX1, EPM2AIP1, EPS15, EPSTI1, ERCC1, ERGIC2, ERH, ERI1, ERI3, ERLIN1, ERLIN2, ERO1A, ERP44, ETS1, ETS2, ETV6, ETV7, EXD3, EXOC5, EXOC6, EXOC6B, EXT1, FAAH, FADS1, FAM114A2, FAM13A, FAM177A1, FAM20A, FAM234A, FAM241A, FAM89A, FAM8A1, FANCA, FAR1, FAS, FBF1, FBLN2, FBXL5, FBXO32, FBXO38, FBXO6, FCER1G, FEM1C, FFAR2, FFAR3, FGD4, FGFRL1, FGR, FIG4, FKBP15, FKBP1A, FKBP5, FLVCR2, FNDC3A, FNDC3B, FOXJ1, FOXN2, FPGT, FPR1, FPR2, FSD1L, FUT7, FUZ, FYN, GABPB1, GADD45B, GADD45GIP1, GALC, GALNT1, GALNT14, GALNT2, GALNT3, GALT, GAPT, GBP1, GBP2, GBP3, GBP4, GBP5, GCA, GCH1, GCNT1, GDAP1, GGT5, GIPC3, GK, GLIPR2, GLRX, GLTP, GMFB, GNA13, GNA15, GNAI3, GNAQ, GNB1, GNG2, GNG5, GNS, GOLM2, GOLPH3, GOLT1B, GOSR2, GPAT3, GPD2, GPR137B, GPR160, GPR183, GPR27, GPR65, GPR84, GPRIN1, GPSM2, GRAMD1A, GRB10, GRB2, GSAP, GSDMD, GSK3B, GSTM2, GTF2A1, GTF2F2, GTSE1, GYG1, H2AC6, H2BC12, HAGHL, HAPSTR1, HCK, HDHD5, HGF, HHEX, HIF1A, HINT3, HK3, HMGCS1, HMMR, HNRNPLL, HP, HPF1, HPGD, HPRT1, HROB, HS2ST1, HSBP1, HSD3B7, HSDL1, HSP90B1, HSPA5, ICAM1, IDH1, IDI1, IDNK, IER3IP1, IER5, IFI27, IFI35, IFIH1, IFIT2, IFIT3, IFIT5, IFITM1, IFITM3, IFNGR1, IFT140, IFT22, IGF2, IGF2BP3, IGFBP7, IGSF6, IL10, IL10RB, IL15RA, IL18R1, IL18RAP, IL1B, IL1R1, IL1R2, IL1RN, IL27, IL7R, IMPA1, INF2, INSIG1, INTS6, IPO11, IPO8, IQCE, IRAK2, IRAK3, IRF7, ISG15, ITGA7, ITGAM, ITGB2, ITPKC, IVNS1ABP, JAK2, JAK3, JKAMP, JMJD8, KBTBD7, KCNE1, KCNJ2, KCNMB4, KDM1B, KIAA1958, KIF11, KIF14, KIF1B, KIF23, KIF3B, KIN, KIZ, KLHDC4, KLHL2, KLHL22, KLHL8, KMT5C, KNL1, KRAS, KREMEN1, LACC1, LACTB, LAMP1, LAMP2, LAMTOR3, LAPTM4A, LARP4B, LBH, LBR, LCP1, LDHA, LDLR, LGALS1, LGALS8, LHFPL2, LIG4, LIMK2, LIN7A, LIPN, LITAF, LMNB1, LMO2, LMO4, LNPK, LONRF1, LPAR1, LPCAT2, LPGAT1, LRIF1, LRP5, LRRC75A, LRRFIP2, LRRK2, LSM12, LTB4R, LY6E, LY96, LYN, LYPLA1, LYRM1, MAD2L2, MADCAM1, MAFB, MAFF, MAP2K6, MAP2K7, MAP3K10, MAP3K8, MAP4, MAPK14, MAPK1IP1L, MAPRE1, MARCO, MBD2, MCEMP1, MCF2L, MCM10, MCMBP, MCTP1, MCTP2, ME2, MECR, MED4, MEGF6, MERTK, METAP1D, METRN, METRNL, METTL8, MFAP1, MFAP3, MFNG, MFSD11, MICU1, MIER1, MIF4GD, MKI67, MKNK1, MLKL, MLX, MMADHC, MME, MOB1A, MON1B, MR1, MRI1, MRNIP, MROH6, MRPS25, MS4A4A, MSH3, MT1F, MT1X, MT2A, MTDH, MTF1, MTHFD2, MTHFS, MTMR6, MTRF1L, MTSS2, MUC1, MUC20, MX1, MYC, MYCBPAP, MYD88, MYL12A, MYOF, MZT1, N4BP1, NAB2, NABP1, NAMPT, NAT1, NBN, NCAPH, NCKAP1L, NCKAP5L, NCOA7, NDRG2, NDUFC2, NECAB1, NECAP1, NEDD4, NELL2, NEO1, NFE2L2, NFIL3, NFKBIA, NFKBIZ, NHLRC4, NIPA2, NKD1, NKG7, NLRC4, NMI, NMNAT2, NMRK1, NPAS2, NPTN, NRP2, NSL1, NSUN7, NT5C3A, NTSR1, NUDT14, NUF2, NUP210, NUP58, OAS1, OAS3, OCEL1, OLAH, OLFM4, OMA1, OSBPL5, OSTF1, OSTM1, OTUD1, OXNAD1, P2RY13, P2RY14, P4HA1, P4HTM, PABPC1, PADI2, PAFAH1B1, PAFAH1B2, PAG1, PALD1, PAM, PAPSS1, PARP14, PARP4, PARP9, PASK, PATL1, PBX4, PBXIP1, PC, PCED1A, PCMTD2, PCNX2, PCYT1A, PDE1B, PDE6G, PDE7B, PDGFC, PDIA6, PDK3, PDLIM5, PDSS1, PELO, PEX2, PFKFB2, PGAM1, PGAP3, PGD, PGGT1B, PGM2, PHACTR2, PHTF1, PI3, PIGC, PIGK, PIGZ, PIK3AP1, PIK3CB, PIK3IP1, PIM3, PJA2, PLAC8, PLAGL2, PLEK, PLEKHF2, PLEKHO2, PLIN2, PLIN3, PLSCR1, PLXNC1, PNPLA1, PNPLA6, POLD3, POLR3E, POLRMT, POMP, PPARG, PPFIA4, PPM1M, PPM1N, PPP1R12A, PPP1R13L, PPP1R3B, PPP1R3D, PPP1R3E, PPP2R3B, PRCP, PRDM5, PRDM8, PRDX3, PRKAR1A, PRKAR2A, PRR11, PRR13, PRXL2B, PSEN1, PSMA1, PSMC6, PSMD12, PSTPIP2, PTBP2, PTBP3, PTCH1, PTEN, PTGES2, PTOV1, PTP4A1, PTPN1, PTPN12, PVALB, PYROXD1, QNG1, QSOX1, QTMAN, RAB10, RAB11A, RAB11FIP2, RAB11FIP3, RAB14, RAB18, RAB1A, RAB20, RAB21, RAB25, RAB27A, RAB29, RAB2A, RAB31, RAB5IF, RAB7A, RAB8B, RABGAP1L, RALB, RAP1B, RAP2C, RBBP8, RBMS1, RBPJ, RCHY1, RETN, RGL4, RGS3, RGS6, RHBDF2, RHOA, RHOB, RHOQ, RHOU, RHPN1, RIGI, RILPL2, RIMKLB, RIPK2, RMI1, RNASE6, RNASEL, RNF13, RNF138, RNF141, RNF144B, RNF149, RNF19B, RNF2, RNFT1, RO60, RPS4X, RPS6KC1, RRAGC, RRAGD, RRM2, RSAD1, RTN1, RTN4, RTN4R, RTN4RL1, RTP4, RUNX1, RUSF1, S100A12, S100A8, S100A9, S100B, SAMD9L, SAMSN1, SAMTOR, SAT1, SCAMP1, SCARF1, SCFD1, SCPEP1, SDCBP, SDF2L1, SDHAF3, SDHC, SDHD, SEC22B, SEC23A, SEC23B, SEC24A, SEC24D, SEL1L, SELENOF, SELENOT, SEMA4A, SEMA6B, SEMA6C, SEPHS2, SEPTIN4, SERPINB1, SERPINB2, SERPINF1, SERPINF2, SERPING1, SESN2, SETD1A, SFT2D1, SFT2D2, SGMS2, SGTB, SH3BP5, SH3GLB1, SH3PXD2B, SHCBP1, SHISAL2A, SIDT1, SIGLEC10, SIGLEC14, SIGLEC5, SIGLEC9, SIRPA, SKAP2, SKIL, SLAMF8, SLC11A2, SLC15A2, SLC16A10, SLC16A3, SLC25A12, SLC25A24, SLC25A29, SLC25A40, SLC26A8, SLC27A1, SLC27A5, SLC28A3, SLC29A3, SLC2A3, SLC2A9, SLC30A1, SLC30A7, SLC35A5, SLC35B3, SLC35F5, SLC35F6, SLC36A4, SLC38A2, SLC39A8, SLC46A2, SLC4A1AP, SLC51A, SLC71A1, SLC71A2, SLC9A8, SLCO4A1, SLCO4C1, SLK, SMAD1, SMARCD3, SMIM1, SMIM15, SMNDC1, SMPDL3A, SNAP23, SNED1, SNTB2, SNX10, SNX13, SNX18, SNX20, SNX25, SNX33, SNX6, SOAT2, SOCS1, SOCS3, SOD2, SORBS3, SORT1, SOX4, SP100, SPACA9, SPART, SPATS2L, SPCS3, SPEF2, SPEG, SPMIP4, SPOCK2, SPPL2A, SPRED2, SPTLC1, SPTLC2, SQLE, SQOR, SRBD1, SRD5A3, SREBF2, SRGAP3, SRGN, SRP54, SRP9, SRPK1, ST6GALNAC3, STAM2, STARD3NL, STARD4, STAT1, STAU2, STEAP4, STK3, STN1, STX12, STX3, STXBP2, STXBP3, SUPV3L1, SYT11, TAF12, TAF13, TARBP1, TBC1D17, TBC1D23, TBC1D30, TBC1D8, TBK1, TBKBP1, TBXAS1, TCF7L2, TCN2, TDRD7, TDRD9, TENT2, TES, TF, TFEC, TFG, TGFBR1, TGM3, THAP2, THBS1, TIFA, TIGAR, TIGD3, TIPARP, TIPE3, TIPRL, TLR1, TLR2, TLR5, TLR8, TM2D1, TM6SF1, TM9SF2, TMBIM4, TMCO1, TMED2, TMED5, TMED7, TMED8, TMEM126B, TMEM158, TMEM161A, TMEM165, TMEM167A, TMEM223, TMEM260, TMEM33, TMEM38B, TMEM42, TMEM60, TMEM63A, TMEM70, TMEM87A, TMEM8B, TMIE, TMOD3, TMX1, TNFAIP3, TNFAIP6, TNFRSF12A, TNFSF10, TNFSF8, TNPO3, TOMM40L, TOP1MT, TOR1A, TOR1AIP1, TOR1AIP2, TOR1B, TOR4A, TP53I13, TPCN1, TPK1, TPM2, TPM3, TPMT, TPPP, TRAFD1, TRAPPC6A, TRIB1, TRIM22, TRIM5, TRIM65, TRIM69, TRIQK, TRMT1L, TRMT44, TSHZ3, TSNARE1, TSNAX, TSPAN14, TSPAN32, TSPAN5, TTC3, TTLL1, TUBGCP6, TULP3, TWF1, UBA3, UBA6, UBAP1L, UBE2A, UBE2D1, UBE2E1, UBE2J1, UBE2W, UBIAD1, UBL3, UBLCP1, UBQLN2, UBXN2B, UEVLD, UGP2, UMAD1, UPB1, UPF3A, UPP1, USB1, USP1, USP20, VAMP3, VAPA, VASP, VCPIP1, VDR, VIPR1, VNN1, VOPP1, VPS26C, VPS4B, VPS9D1, VRK2, WARS1, WDFY1, WDFY3, WDR41, WDR47, WDR81, WDR86, WDR91, WSB1, WSB2, XAF1, XBP1, XIAP, XRCC4, XRN1, YBX1, YIPF1, YTHDF3, YWHAG, YWHAH, YWHAZ, ZBP1, ZBTB7B, ZC3H12A, ZC3H3, ZCCHC10, ZDHHC1, ZDHHC11B, ZDHHC19, ZDHHC8, ZEB2, ZFAND6, ZMPSTE24, ZNF121, ZNF135, ZNF202, ZNF230, ZNF239, ZNF267, ZNF281, ZNF30, ZNF319, ZNF32, ZNF358, ZNF395, ZNF438, ZNF462, ZNF527, ZNF544, ZNF554, ZNF599, ZNF607, ZNF654, ZNF692, ZNF77, ZNF778, ZNF783, ZNF786, ZNF793, ZNF844, ZNF875, ZSCAN18, ZUP1, ZYG11B

Column: pone.0233841.s003.csv--ensembl_gene_id; pone.0233841.s003.csv--hgnc_symbol
Caption: markedly lower, with only 21 differentially expressed genes identified (19 up-regulated and 2 down-regulated; **S3 Table**)  Differentially expressed gene list between confirmed LOS and possible LOS groups.(CSV)  Click here for additional data file
Genes (20): AIM2, BATF2, C1QA, C1QB, C1QC, C3, C3AR1, CD274, CDYL2, EXOC6B, IFIT3, OAS3, PDE1B, RASGEF1A, SIGLEC10, SLC39A8, SLCO4A1, TMED7, TNFAIP3, WDR86
